Source: Rummagene, which extracts columns of genes from supplementary tables. Genes are given as human symbols even where the study used another organism, and not in the table's order.

Genes (6): BCL2, CCL2, IL1B, IL6, MAPK1, TP53
Column: fnut-11-1452374.nxml-Table_1-Gene; fnut-11-1452374.nxml-Table_2-Target_gene

Paper: PMC11491958
